Paper: PMC7645148
Source: Rummagene, which extracts columns of genes from supplementary tables. Genes are given as human symbols even where the study used another organism, and not in the table's order.

Column: Data_Sheet_1.docx-3-Gene
Caption: Sanger sequencing of the complete mitochondrial genome from all of the cybrids during culture (**Supplementary Table S4**)  Analysis of whole mitochondrial genome  Click here for additional data file
Genes (11): MT-ATP6, MT-ATP8, MT-CO1, MT-CO2, MT-CO3, MT-ND1, MT-ND2, MT-ND3, MT-ND4, MT-ND5, MT-ND6
